Source: Rummagene, which extracts columns of genes from supplementary tables. Genes are given as human symbols even where the study used another organism, and not in the table's order.

Genes (16): ABCD4, ABCB10, ABCB7, ABCC10, ABCC5, ABCA5, ABCC1, TAP1, ABCB9, ABCG1, ABCA2, ABCA7, TAP2, ABCD1, ABCA3, ABCB1
Column: 1471-2210-10-12-S2.XLS-additional_file_2-Additional_file_2
Caption: cell type, we performed Mann-Whitney U-tests. Sixteen genes defined HSCs from non-HSCs (Additional file **2**)  Additional file 2Genes defining HSCs from other stem cells  Click here for file

Genes (32): ABCC5, ABCD1, ABCD3, ABCC8, ABCB5, ABCD2, TAP1, ABCA13, ABCB8, ABCD4, ABCG8, ABCB9, ABCC9, ABCA2, ABCB6, ABCB7, ABCB1, TAP2, ABCA3, ABCG1, ABCC4, ABCC11, ABCA6, ABCC12, ABCA8, ABCA7, ABCG2, CFTR, ABCA4, ABCG5, ABCC2, ABCB10
Column: 1471-2210-10-12-S3.XLS-Additinal_file_3-Unnamed_2
Caption: transporter genes could be identified typifying each non-HSC source by Mann-Whitney U-tests (Additional file **3**)  Additional file 3Combination of ABC transporter genes unique for each subgroup of cells  Click here for file

Genes (44): ABCG2, ABCC8, ABCB5, CFTR, ABCA3, ABCA6, ABCD1, ABCA12, ABCB1, ABCA10, ABCA7, ABCB11, ABCC2, ABCA9, ABCB10, ABCB6, ABCD3, ABCD4, ABCG5, TAP2, ABCB4, ABCB7, ABCG1, ABCA1, ABCC6, ABCC3, ABCC10, ABCC12, ABCG8, ABCC1, ABCA4, ABCC9, ABCA13, ABCC4, ABCB9, ABCB8, ABCG4, ABCD2, TAP1, ABCA5, ABCC11, ABCA2, ABCA8, ABCC5
Column: 1471-2210-10-12-S1.XLS-A_All_cells-Unnamed_1; 1471-2210-10-12-S1.XLS-A_All_cells-Unnamed_12; 1471-2210-10-12-S1.XLS-B_Freq_rank-Additional_file_1_B
Caption: of the mRNA samples indicated above was synthesized using reverse transcriptase as described (Invitrogen) [**1**]  Additional file 1TLDA data table on all the studied cell types  Click here for file

Paper: PMC2945345
